Paper: PMC3519606
Gene lists read by software from the paper's tables and supplementary files (Rummagene). Names were converted to human gene symbols, whatever the organism studied; row order is not kept.

Column: 1471-2407-12-391.nxml--Unnamed_0
Caption: a minimum fold change of at least 4 times between these 2 conditions. Table **1**  Gene expression profiling in MDA-MB-231 cells incubated with or without paclitaxel (tax) or epirubicin (epi) under normoxic (N) or hypoxic (H) conditionsSPAG4ALDOCANGPTL4PFKFB4C10orf10 probe set 1TMEM45ARASSF4 probe set 1ANKRD37PDK1 probe set 1PDK1 probe set 2BNIP3 probe set 1NDRG1RASSF4 probe set 2AK3L1WFDC3P4HA1MALLRAB20EGLN3FUT11BNIP3 probe set 2PLOD2PGFENO2TNFSF10ZNF395PFKFB3ANKZF1JMJD1AC10orf10 probe set 2IL24
Genes (26): PFKFB4, ANKZF1, PGF, MALL, IL24, POFUT4, TNFSF10, RAB20, KDM3A, P4HA1, RASSF4, DEPP1, TMEM45A, ZNF395, EGLN3, ANGPTL4, PFKFB3, ALDOC, ENO2, ANKRD37, PLOD2, NDRG1, WFDC3, BNIP3, SPAG4, PDK1
